Gene lists read by software from the paper's tables and supplementary files (Rummagene). Names were converted to human gene symbols, whatever the organism studied; row order is not kept.

Genes (19): FN1, ABLIM3, HNRNPA2B1, SORBS1, MBNL1, NCOR2, INF2, MTA1, FGFR3, PSAP, NUMA1, MBNL2, CD47, SCARB1, CEACAM1, CTNND1, NUMB, PLPP1, MYO1B
Column: v2.xml-Table_3-Gene_symbol

Paper: PMC12498282
